Gene lists read by software from the paper's tables and supplementary files (Rummagene). Names were converted to human gene symbols, whatever the organism studied; row order is not kept.

Genes (7): KIF11, TTK, CENPE, KIF20A, BUB1, KIF2C, RACGAP1
Column: ol-24-03-13432.nxml--Unnamed_0
Caption: and multivariate logistic proportional hazard regression analyses were conducted for the seven hub genes (**Table II**)  Univariate and multivariate logistic proportional regression analysis to assess the association between hub genes and bone metastasis of prostate cancerGeneKIF11CENPEKIF2CBUB1KIF20ATTKRACGAP1

Paper: PMC9353809
